Paper: PMC11744559
Gene lists read by software from the paper's tables and supplementary files (Rummagene). Names were converted to human gene symbols, whatever the organism studied; row order is not kept.

Column: ADVS-12-2402132-s009.xlsx-Update_logics-Node
Genes (13): MYB, FOXA2, SMAD3, FOXM1, PRDM1, MXI1, CREB3L1, HDAC2, ARID5B, SPDEF, PROX1, CBX3, NR4A2

Column: ADVS-12-2402132-s009.xlsx-Validated_edges-Source
Genes (12): SPDEF, SMAD3, CREB3L1, PROX1, CBX3, HDAC2, PRDM1, MYB, ARID5B, FOXA2, NR4A2, MXI1

Column: ADVS-12-2402132-s009.xlsx-Validated_edges-Target
Genes (10): FOXM1, FOXA2, CBX3, HDAC2, SPDEF, MXI1, SMAD3, CREB3L1, MYB, PRDM1
